Gene lists read by software from the paper's tables and supplementary files (Rummagene). Names were converted to human gene symbols, whatever the organism studied; row order is not kept.

Genes (65): ACACA, ACSL3, ARNT2, ATRX, B3GALNT2, BCL7A, CDC42BPB, CEP152, CLEC16A, CREB1, DDX5, DIP2B, DLG5, DMKN, DNMBP, EDRF1, EIF4A3, ERBB2, ESR1, FAM135A, FBXW7, FGD5, GOPC, GREB1, HHATL, IGF1R, ITGA11, KIF16B, KLHDC4, LDLRAD3, LRP5, MED13L, NIPSNAP2, PDE4D, PGAP3, PIK3C3, PPP1R12C, PPP2R1A, PPP2R2D, PREX1, RABEP1, RAF1, RERG, RIMS2, RREB1, RTN3, SAV1, SEMA4C, SFXN1, SLC19A2, SLC66A2, STAU1, SUSD3, TANC2, TEX10, TFG, THOC2, TPP2, TRPS1, TXLNA, UCK2, VDAC3, ZBTB34, ZEB1, ZNF569
Column: pone.0094202.s003.xlsx-118_fusions-COSMIC_gene
Caption: fusion junctions with 118 fusion events were identified, the full list is available in **Table S1**  An excel file contains the complete information of all 118 fusion transcripts from Providence and Rush cohorts. All Tier-1 and Tier-2 fusions from Figure 2B are included regardless of TaqMan status. The splicing consensus sequences are included for47 TaqMan supported fusion transcripts, which all contain the splicing tag GU-AG.(XLSX)  Click here for additional data file

Genes (92): ACACA, ACSL3, ADAM9, ADK, AGO3, AIRIM, AP2B1, APP, APPBP2, ARNT2, ATRX, B3GALNT2, BCL7A, CDC42BPB, CEP152, CHIA, CLEC16A, CLTB, CREB1, DDX5, DIP2B, DLG5, DMKN, DNMBP, EDRF1, EIF4A3, ERBB2, ESR1, FAM135A, FBXL20, FBXW7, FGD5, GOPC, GREB1, HHATL, IGF1R, ITGA11, KIF16B, KLHDC4, LDLRAD3, LLGL2, LRP5, LRP8, LUC7L3, MED13L, MYO18A, NAT1, NFYA, NIPSNAP2, PDE4D, PGAP3, PIK3C3, PLEKHA8, PPIL2, PPP1R12C, PPP2R1A, PPP2R2D, PREX1, RABEP1, RAD21, RAF1, RERG, RIMS2, RPS28, RREB1, RTN3, RUFY3, SAV1, SEMA4C, SFXN1, SLC19A2, SLC66A2, SNX9, STAU1, SUSD3, TANC2, TEX10, TFG, THOC2, TPP2, TRIM37, TRPS1, TXLNA, UCK2, UTP18, UTP23, VDAC3, ZBTB34, ZBTB46, ZDHHC21, ZEB1, ZNF569
Column: pone.0094202.s003.xlsx-118_fusions-Donor_HUGO_gene_symbol

Genes (87): ACACA, ADGRG7, ADK, AKAP12, ANK1, ANK3, BABAM2, BCAS3, BRCA2, BTC, C12orf42, CACNB1, CAMK4, CDHR2, CPNE4, DCC, DCPH1, DDHD2, DNAH9, DNAJC5, DOCK11, DPYS, DRC9, DSP, EIF3H, FER1L6, GATB, GLCCI1, GNAQ, GRB2, GZMM, HMGB1, HNF1B, IFITM10, IKZF3, IL1RAPL1, IQGAP1, ITGA1, KAT6A, KIF19, KIF21A, KMT2C, LGI4, LRMDA, LRPAP1, MACF1, MAP3K7CL, MARCHF6, MBOAT2, MESD, MOGAT1, MSI2, MUC7, NAA50, NARF, NDC1, NF2, NIN, NKIRAS1, NLRP8, NSF, PANK1, PCLO, PCSK2, PICALM, PKIB, PLEKHF2, RAB2A, RAD21, RBMS1, RDM1, RPRD1A, RPS6KA6, SCAI, SLC22A24, SLC9A8, SSH2, TACC2, TMCO1, TMEM131, TOMM20, TOP1, TRMT11, TSPEAR, VIRMA, ZNF138, ZP2
Column: pone.0094202.s003.xlsx-118_fusions-Acceptor_HUGO_gene_symbol

Paper: PMC3984112
